Paper: PMC12164116
Source: Rummagene, which extracts columns of genes from supplementary tables. Genes are given as human symbols even where the study used another organism, and not in the table's order.

Column: 12944_2025_Article_2624.nxml-Table_1-Gene
Genes (5): IL38 GAPDH CRP ICAM1 IL6

Column: 12944_2025_2624_MOESM1_ESM.docx-1-Gene_Name; 12944_2025_2624_MOESM1_ESM.docx-2-Gene
Genes (5): CRP ICAM1 TNF IL38 IL6
